Gene lists read by software from the paper's tables and supplementary files (Rummagene). Names were converted to human gene symbols, whatever the organism studied; row order is not kept.

Genes (6): PTEN, TPMT, BRCA1, UBE4B, L1CAM, PABPC1
Column: gkz818.nxml--Gene
Caption: quantitative deep mutational scanning (DMS) amino acid substitution effect data for five proteins (Table **1**)  Deep mutational scanning datasets used in funtrpModel training and testingBRCA1PAB1UBE4BTEM-1SPG1PTENTPMTHSP90

Paper: PMC6868392
